Paper: PMC12408367
Source: Rummagene, which extracts columns of genes from supplementary tables. Genes are given as human symbols even where the study used another organism, and not in the table's order.

Column: JEV2-14-e70153-s001.docx-2-Protein_name_1
Genes (90): ZNF222, ASPM, KRT17, EPSTI1, RGPD3, PARP9, TNFRSF11B, ANXA13, UGT2A1, SCLT1, KIF18B, BET1, NMT2, LSM4, SP3, PAXX, MYOT, FGD6, EDC4, ZNRD2, CCDC91, ACTR2, ZC3H7A, CNIH4, DES, SURF6, BICD1, TTC5, MRI1, YTHDC2, TGFB1, EIF3K, NAP1L1, ACTRT1, GRAMD4, ANK2, ANKLE2, RAB26, BCORL1, GDPGP1, HERC5, ARPIN-AP3S2, CTTNBP2NL, CYP4F22, SRPRA, SLAIN1, SYTL2, IPO7, INTS1, PZP, MORF4L1, EIF3B, TTN, A2ML1, NUDT4, IFT74, CYP24A1, AKNA, RTKN, PNPT1, NID1, MYO1A, RPL10, THADA, RAB6C, TMEM183A, CAV1, POLQ, MPHOSPH8, ARHGAP12, WFIKKN1, ATP7A, SYAP1, IFT38, RAN, AK8, WDR46, MROH2A, H3C15, H2AC21, PIK3C3, SMG1, OSBPL5, EIF3J, CD38, CDCA2, RALGPS2, WDR4, RTN4, EEIG1

Column: JEV2-14-e70153-s001.docx-4-Predicted_RNA-binding_protein_of_miR-33a_Mass_spectrum_analysis_of_231_EV_and_231_-G_EV_2
Genes (7): KHSRP, SNRPA, RBFOX1, ELAVL1, SRSF1, ACO1, YTHDC1
